Gene lists read by software from the paper's tables and supplementary files (Rummagene). Names were converted to human gene symbols, whatever the organism studied; row order is not kept.

Genes (6): CCR6, CCR9, CCR1, CXCR4, CCR7, CXCR1
Column: IJPH-44-1353.nxml--Gene
Caption: normalize target gene expression. The primer sequences used in this study are presented in **Table 1**  Description of the designed primersB-actinCCR1CCR6CCR7CCR9CXCR1CXCR4

Paper: PMC4644580
